Paper: PMC8268219
Gene lists read by software from the paper's tables and supplementary files (Rummagene). Names were converted to human gene symbols, whatever the organism studied; row order is not kept.

Column: ijms-22-06946.nxml--Gene_Target
Caption: (GAPDH) as an internal control. All PCR primers were obtained from Bioneer (Daejeon, Korea) (**Table 3**)  Sequences of primers using in this studySODCATTHAADCBDNFGAPDH
Genes (6): BDNF CAT DDC GAPDH SOD1 TH
